Source: Rummagene, which extracts columns of genes from supplementary tables. Genes are given as human symbols even where the study used another organism, and not in the table's order.

Genes (653): AADAC, ABCC2, ABCD1, ABCG2, ABCG4, ABHD3, ABLIM3, ABTB3, ACE, ACHE, ACP3, ACSL5, ACVR1C, ADAM19, ADAMTS14, ADAMTS16, ADGRF1, ADGRF4, ADRB2, AFAP1L1, AGPAT4, AKR1B10, ALCAM, ALDH1A3, ALDH3A2, ALG10B, ALS2CL, AMIGO2, ANK1, ANKRD10, ANKRD2, ANXA11, AOX1, APOL6, ARFGEF3, ARHGAP12, ARHGAP18, ARHGAP24, ARHGDIB, ARID5B, ARL14, ARL4A, ARL4C, ARSA, ASAP2, ASAP3, ASPH, ATG9B, ATP9A, AXIN2, AXL, B3GNT3, B4GALNT1, BAIAP2L1, BAMBI, BARX2, BBS10, BCAR3, BCL10, BCL11A, BCL2, BCO2, BDNF, BEST3, BHLHE41, BMP4, BMP7, BST2, BTG1, BTN3A3, C11orf86, C1QL4, C1QTNF6, CA2, CA8, CA9, CAB39, CACNA2D1, CALB2, CAPRIN2, CASP4, CATSPER1, CATSPERQ, CAVIN3, CBR3, CCDC9B, CCK, CCN1, CD163L1, CD22, CD274, CD33, CD37, CD44, CD59, CD74, CD96, CDH1, CDIP1, CDKN2C, CECR2, CEMIP2, CFAP96, CHSY3, CIBAR2, CILP2, CLCN1, CLDN2, CLDN4, CLDND1, CLIP4, CLOCK, CLU, CMPK2, CMTM7, CNTN1, COBLL1, COL13A1, COL16A1, COL4A3, COL4A6, CORO2B, CORO6, CPA4, CPEB2, CPOX, CPPED1, CREB3L3, CREB5, CRYBG1, CSF1, CST6, CTNNB1, CXCL2, CYB5B, CYP1B1, CYP24A1, CYP4F2, CYP4F22, CYTH4, DAPP1, DAW1, DDIT4, DDX60L, DENND2A, DENND5B, DEPP1, DGKA, DHRS3, DLGAP1, DLX2, DMPK, DMRT1, DNAH5, DNAJC12, DNAJC22, DPP4, DPYD, DRD1, DUSP5, DUSP6, DYNC1I1, DYNLT3, DYSF, EBI3, EFHD2, EFNA5, EFR3B, EGR1, EGR3, EGR4, EHF, EID3, ELF3, ELF5, ELOVL6, EMP1, ENTREP1, EPAS1, ERAP1, ERAP2, ESRRB, ETS1, ETV1, ETV6, EXO5, FA2H, FAM111A, FAM117B, FAM151B, FAM241A, FAM3C, FAR2, FAT4, FGD6, FGF18, FGF2, FGFBP1, FHIT, FOSB, FOSL1, FOSL2, FOXA1, FOXN4, FOXP1, FRK, FRMD4A, FRMD4B, FRMD5, FSD1, FST, FSTL4, FTH1, FUT3, FUT8, FXYD5, GAB1, GAB3, GALNT12, GALNT7, GALNT9, GARIN5A, GAS7, GASK1A, GASK1B, GBP2, GBP3, GFY, GIPR, GLI1, GLIS3, GNAI1, GPAM, GPD1, GPM6A, GPR15, GPR160, GPR87, GPRC5A, GREB1L, GRIP2, GRK5, GSTT2, H1-0, H2AC11, HCN4, HDAC9, HERC4, HIVEP2, HLA-DPA1, HMGN5, HOXA1, HOXA2, HOXA3, HPCAL1, HPGD, HSD17B14, HTR1D, ICA1, ICAM1, ID2, IDUA, IFI44, IFIH1, IFIT3, IGF2BP3, IL15, IL15RA, IL18, IL18R1, IL1RAP, IL1RAPL1, IL1RN, IL20RA, IL31RA, IL6R, IL7, INPP4B, INPP5D, IRAG1, IRS2, ITGA1, ITGA3, ITGA6, ITPKA, ITPR2, ITPRID2, JAZF1, KCND3, KCNH3, KCNQ1, KIAA0319, KIAA1549L, KIRREL2, KITLG, KLF11, KLF7, KLHL41, KLK6, KLK7, KLRG2, KPNA7, KRT13, KRT15, KRT20, KRT23, KRT32, KRT6A, KRT7, KRT80, KRT86, KSR2, L3MBTL3, LAMA2, LAMA3, LAMA4, LAMB3, LAMC1, LAMC2, LAMC3, LAMP3, LANCL3, LAT2, LCN2, LCP1, LDHD, LGI3, LHFPL2, LHFPL6, LIF, LIMA1, LIN7A, LIPH, LONRF2, LOXL2, LOXL4, LRP1B, LURAP1L, LYL1, MACROD2, MAML2, MAML3, MAOB, MAP1A, MAP2, MAP3K14, MAP3K5, MAP3K7CL, MAP4K1, MARCKSL1, MAST4, MAT1A, MB21D2, MBP, MCF2L2, MDGA1, MEAK7, MECOM, MED13L, MEGF6, MEIOSIN, MEIS2, MELTF, MGLL, MID1, MKX, MMP13, MMP17, MMP20, MN1, MOSPD1, MPP7, MPRIP, MRAP2, MRGPRF, MSRA, MSRB3, MSX2, MTUS1, MYH15, MYO1E, MYPN, NAB2, NCALD, NDUFAF3, NECTIN3, NETO2, NFAT5, NGEF, NKAIN1, NKX1-2, NLRP5, NOL4L, NOSTRIN, NPAS2, NR2F1, NR2F2, NR3C1, NR3C2, NR4A2, NR5A2, NR6A1, NRARP, NRP2, NT5DC4, NT5E, NTN4, NWD1, NXN, NXPE3, ODAD2, OGDHL, OR51B5, OTUB2, OVOL2, P2RX7, PABIR2, PABIR3, PALD1, PALLD, PALM3, PANK1, PAPSS2, PARP12, PBX1, PC, PCDH1, PCED1B, PDE4B, PDE5A, PDE7B, PDGFB, PDP1, PHACTR2, PHLDB2, PHLPP1, PLA2G7, PLAC1, PLAU, PLCB4, PLCXD2, PLEKHA4, PLOD2, PLSCR4, PLXNA2, POPDC3, POU5F1B, PPL, PPP1R14C, PPP3CA, PRF1, PRICKLE1, PRKCE, PRKG1, PROM2, PRPH, PRSS12, PRSS23, PSD3, PTK2B, PTK6, PTP4A1, PTPRR, PWWP3B, PXDC1, PYGO1, RAB26, RAMP1, RASD2, RASGRP3, RBP1, RBPMS, RDH12, REPS2, RGS20, RGS4, RHOD, RHOU, RNASE1, RNF128, RNF141, RNF152, RNF43, ROPN1B, RPS6KA2, RPS6KA5, RTEL1, RTL5, RTN1, S100A10, S100A16, SACK1A, SAMD15, SBK1, SCART1, SCEL, SCG2, SCNN1A, SCX, SDC4, SDCBP2, SECTM1, SEMA3A, SEMA3D, SEMA3E, SEMA4B, SEMA7A, SERPINB1, SERPINB7, SGCE, SH3D19, SH3KBP1, SH3PXD2A, SH3RF2, SKAP2, SLC12A2, SLC16A6, SLC1A1, SLC1A3, SLC20A1, SLC2A1, SLC35F3, SLC37A1, SLC37A2, SLC40A1, SLC43A2, SLC46A3, SLC47A1, SLC47A2, SLC5A5, SLC7A2, SLC9A7, SLC9A9, SLPI, SMAD3, SMAD6, SMAD7, SMARCA2, SMIM29, SMPD1, SMTNL2, SNAI2, SNRK, SNTB1, SOCS1, SOX4, SOX9, SPATS2, SPATS2L, SPNS3, SPP1, SPRY1, SPSB4, SPTBN2, SPTSSB, SQOR, SSBP2, ST3GAL1, ST8SIA6, STARD13, STAT4, STC1, STING1, STOML1, STX11, SULF2, SUSD2, SYCP2, SYT1, SYT12, SYT8, SYTL5, TANK, TBC1D19, TBC1D9, TBX3, TBX4, TCF7L2, TCN1, TENT5B, TESC, TFAP2A, TFPI, TGFBR2, TGIF1, THBS1, THBS3, THRB, THSD4, TIMP2, TINAGL1, TINCR, TLE1, TMC1, TMC4, TMC5, TMCC3, TMEM106A, TMEM139, TMEM154, TMEM200A, TMEM229B, TMEM40, TMEM61, TMPRSS11E, TMPRSS7, TMSB4X, TNFAIP2, TNFRSF11A, TNFRSF1A, TNS2, TNS4, TRHDE, TRIB1, TRIM2, TRIM29, TRIM36, TRIML2, TRNP1, TRPM8, TSPAN1, TSPAN15, TSPAN2, TTC9, TTLL1, TUBB4A, UBE2E3, UGT8, UPP1, VASH2, VGF, VTI1A, WNT16, WNT3, WNT7B, WNT9A, WWTR1, XDH, ZBED2, ZBTB20, ZCCHC12, ZDHHC2, ZFP36, ZFP42, ZMAT1, ZNF100, ZNF385B, ZNF467, ZNF469, ZNF512B, ZNF608, ZNF772, ZNF804A
Column: 41598_2022_27261_MOESM3_ESM.xlsx-Galaxy1-_HCT116_CTNNB1__0_05__l-Supplementary_Table_S6_Genes_differentially_expressed_in_HCT116_WT_and_CTNNB1-_-_cell_clones
Caption: Supplementary Table S6

Genes (654): AADAC, ABCC2, ABCD1, ABCG2, ABCG4, ABHD3, ABLIM3, ABTB3, ACE, ACHE, ACP3, ACSL5, ACVR1C, ADAM19, ADAMTS14, ADAMTS16, ADGRF1, ADGRF4, ADRB2, AFAP1L1, AGPAT4, AKR1B10, ALCAM, ALDH1A3, ALDH3A2, ALG10B, ALS2CL, AMIGO2, ANK1, ANKRD10, ANKRD2, ANXA11, AOX1, APOL6, ARFGEF3, ARHGAP12, ARHGAP18, ARHGAP24, ARHGAP42, ARHGDIB, ARID5B, ARL14, ARL4A, ARL4C, ARSA, ASAP2, ASAP3, ASPH, ATG9B, ATP9A, AXIN2, AXL, B3GNT3, B4GALNT1, BAIAP2L1, BAMBI, BARX2, BBS10, BCAR3, BCL10, BCL11A, BCL2, BCO2, BDNF, BEST3, BHLHE41, BMP4, BMP7, BST2, BTG1, BTN3A3, C11orf86, C1QL4, C1QTNF6, CA2, CA8, CA9, CAB39, CACNA2D1, CALB2, CAPRIN2, CASP4, CATSPER1, CATSPERQ, CAVIN3, CBR3, CCDC9B, CCK, CCN1, CD163L1, CD22, CD274, CD33, CD37, CD44, CD59, CD74, CD96, CDH1, CDIP1, CDKN2C, CECR2, CEMIP2, CFAP96, CHSY3, CIBAR2, CILP2, CLCN1, CLDN2, CLDN4, CLDND1, CLIP4, CLOCK, CLU, CMPK2, CMTM7, CNTN1, COBLL1, COL13A1, COL16A1, COL4A3, COL4A6, CORO2B, CORO6, CPA4, CPEB2, CPOX, CPPED1, CREB3L3, CREB5, CSF1, CST6, CTNNB1, CXCL2, CYB5B, CYP1B1, CYP24A1, CYP4F2, CYP4F22, CYTH4, DAPP1, DAW1, DDIT4, DDX60L, DENND2A, DENND5B, DEPP1, DGKA, DHRS3, DLGAP1, DLX2, DMPK, DMRT1, DNAH5, DNAJC12, DNAJC22, DPP4, DPYD, DRD1, DUSP5, DUSP6, DYNC1I1, DYNLT3, DYSF, EBI3, EFHD2, EFNA5, EFR3B, EGR1, EGR3, EGR4, EHF, EID3, ELF3, ELF5, ELOVL6, EMP1, ENTREP1, EPAS1, ERAP1, ERAP2, ESRRB, ETS1, ETV1, ETV6, EXO5, FA2H, FAM111A, FAM117B, FAM151B, FAM241A, FAM3C, FAR2, FAT4, FGD6, FGF18, FGF2, FGFBP1, FHIT, FOSB, FOSL1, FOSL2, FOXA1, FOXN4, FOXP1, FRK, FRMD4A, FRMD4B, FRMD5, FSD1, FST, FSTL4, FTH1, FUT3, FUT8, FXYD5, GAB1, GAB3, GALNT12, GALNT7, GALNT9, GARIN5A, GAS7, GASK1A, GASK1B, GBP2, GBP3, GFY, GIPR, GLI1, GLIS3, GNAI1, GPAM, GPD1, GPM6A, GPR15, GPR160, GPR87, GPRC5A, GREB1L, GRIP2, GRK5, GSTT2, H1-0, H2AC11, HCN4, HDAC9, HERC4, HIVEP2, HLA-DPA1, HMGN5, HOXA1, HOXA2, HOXA3, HPCAL1, HPGD, HSD17B14, HTR1D, ICA1, ICAM1, ID2, IDUA, IFI44, IFIH1, IFIT3, IGF2BP3, IL15, IL15RA, IL18, IL18R1, IL1RAP, IL1RAPL1, IL1RN, IL20RA, IL31RA, IL6R, IL7, INPP4B, INPP5D, IRAG1, IRS2, ITGA1, ITGA3, ITGA6, ITPKA, ITPR2, ITPRID2, JAZF1, KCND3, KCNH3, KCNQ1, KIAA0319, KIAA1549L, KIRREL2, KITLG, KLF11, KLF7, KLHL41, KLK6, KLK7, KLRG2, KPNA7, KRT13, KRT15, KRT20, KRT23, KRT32, KRT6A, KRT7, KRT80, KRT86, KSR2, L3MBTL3, LAMA2, LAMA3, LAMA4, LAMB3, LAMC1, LAMC2, LAMC3, LAMP3, LANCL3, LAT2, LCN2, LCP1, LDHD, LGI3, LHFPL2, LHFPL6, LIF, LIMA1, LIN7A, LIPH, LONRF2, LOXL2, LOXL4, LRP1B, LURAP1L, LYL1, MACROD2, MAML2, MAML3, MAOB, MAP1A, MAP2, MAP3K14, MAP3K5, MAP3K7CL, MAP4K1, MARCKSL1, MAST4, MAT1A, MB21D2, MBP, MCF2L2, MDGA1, MEAK7, MECOM, MED13L, MEGF6, MEIOSIN, MEIS2, MELTF, MGLL, MID1, MKX, MMP13, MMP17, MMP20, MN1, MOSPD1, MPP7, MPRIP, MRAP2, MRGPRF, MSRA, MSRB3, MSX2, MTUS1, MYH15, MYO1E, MYPN, NAB2, NCALD, NDUFAF3, NECTIN3, NETO2, NFAT5, NGEF, NKAIN1, NKX1-2, NLRP5, NOL4L, NOSTRIN, NOX5, NPAS2, NR2F1, NR2F2, NR3C1, NR3C2, NR4A2, NR5A2, NR6A1, NRARP, NRP2, NT5DC4, NT5E, NTN4, NWD1, NXN, NXPE3, ODAD2, OGDHL, OTUB2, OVOL2, P2RX7, PABIR2, PABIR3, PALD1, PALLD, PALM3, PANK1, PAPSS2, PARP12, PBX1, PC, PCDH1, PCED1B, PDE4B, PDE5A, PDE7B, PDGFB, PDP1, PHACTR2, PHLDB2, PHLPP1, PLA2G7, PLAC1, PLAU, PLCB4, PLCXD2, PLEKHA4, PLOD2, PLSCR4, PLXNA2, POPDC3, POU5F1B, PPL, PPP1R14C, PPP3CA, PRF1, PRICKLE1, PRKCE, PRKG1, PROM2, PRPH, PRSS12, PRSS23, PSD3, PTK2B, PTK6, PTP4A1, PTPRR, PWWP3B, PXDC1, PYGO1, RAB26, RAMP1, RASD2, RASGRP3, RBP1, RBPMS, RDH12, REPS2, RGS20, RGS4, RHOD, RHOU, RNASE1, RNF128, RNF141, RNF152, RNF43, ROPN1B, RPS6KA2, RPS6KA5, RTEL1, RTL5, RTN1, S100A10, S100A16, SACK1A, SAMD15, SBK1, SCART1, SCEL, SCG2, SCNN1A, SCX, SDC4, SDCBP2, SECTM1, SEMA3A, SEMA3D, SEMA3E, SEMA4B, SEMA7A, SERPINB1, SERPINB7, SGCE, SH3D19, SH3KBP1, SH3PXD2A, SH3RF2, SKAP2, SLC12A2, SLC16A6, SLC1A1, SLC1A3, SLC20A1, SLC2A1, SLC35F3, SLC37A1, SLC37A2, SLC40A1, SLC43A2, SLC46A3, SLC47A1, SLC47A2, SLC5A5, SLC6A16, SLC7A2, SLC9A7, SLC9A9, SLPI, SMAD3, SMAD6, SMAD7, SMARCA2, SMIM29, SMPD1, SMTNL2, SNAI2, SNRK, SNTB1, SOCS1, SOX4, SOX9, SPATS2, SPATS2L, SPNS3, SPP1, SPRY1, SPSB4, SPTBN2, SPTSSB, SQOR, SSBP2, ST3GAL1, ST8SIA6, STARD13, STAT4, STC1, STING1, STOML1, STX11, SULF2, SUSD2, SYCP2, SYT1, SYT12, SYT8, SYTL5, TANK, TBC1D19, TBC1D9, TBX3, TBX4, TCF7L2, TCN1, TENT5B, TESC, TFAP2A, TFPI, TGFBR2, TGIF1, THBS1, THBS3, THRB, THSD4, TIMP2, TINAGL1, TINCR, TLE1, TMC1, TMC4, TMC5, TMCC3, TMEM106A, TMEM139, TMEM154, TMEM200A, TMEM229B, TMEM40, TMEM61, TMPRSS11E, TMPRSS7, TMSB4X, TNFAIP2, TNFRSF11A, TNFRSF1A, TNS2, TNS4, TRHDE, TRIB1, TRIM2, TRIM29, TRIM36, TRIML2, TRNP1, TRPM8, TSPAN1, TSPAN15, TSPAN2, TTC9, TTLL1, TUBB4A, UBE2E3, UGT8, UPP1, VASH2, VGF, VTI1A, WNT16, WNT3, WNT7B, WNT9A, WWTR1, XDH, ZBED2, ZBTB20, ZCCHC12, ZDHHC2, ZFP36, ZFP42, ZMAT1, ZNF100, ZNF385B, ZNF467, ZNF469, ZNF512B, ZNF608, ZNF772, ZNF804A
Column: 41598_2022_27261_MOESM3_ESM.xlsx-Galaxy1-_HCT116_CTNNB1__0_05__l-Unnamed_1
Caption: Supplementary Table S6

Genes (46): ADAM19, ARL14, ARL4C, ARSA, AXIN2, AXL, BMP4, C11orf86, CSF1, CTNNB1, DDX60L, DEPP1, EPAS1, FRK, GAS7, GBP2, GBP3, GIPR, HPGD, IFIH1, IL1RAP, IL1RN, ITGA1, KRT15, KRT20, KRT7, LIPH, MMP13, MYH15, NR2F1, NT5DC4, NTN4, NWD1, PLAU, RASGRP3, RNASE1, SDCBP2, SEMA7A, SERPINB7, SH3PXD2A, SPTSSB, STAT4, THRB, TMSB4X, TSPAN1, TTC9
Column: 41598_2022_27261_MOESM5_ESM.xlsx-Galaxy22-_51_DEG_SW480_HT29_HCT-Supplementary_Table_S8_Genes_commonly_deregulated_in_β-CATENIN-deficient_SW480_HT29_and_HCT116_cells; 41598_2022_27261_MOESM5_ESM.xlsx-Galaxy22-_51_DEG_SW480_HT29_HCT-Unnamed_1
Caption: 51 DEGs were common to HT29, HCT116, and SW480 cells (Fig. 6b, Supplementary Table **S8**)  Supplementary Table S8

Genes (242): ABCA10, ADCY5, ADGRF4, AKR1C1, AKR7A3, AMBP, ANG, ANGPT4, APOD, APOL3, APOL4, AQP2, ARL4C, ARSI, ASCL2, ASIC1, ATP10D, AXIN2, BACE2, BATF, BCAS1, BIRC7, BNIP5, C1orf115, CA12, CAMK1D, CAPN5, CCDC88A, CCL20, CD37, CD55, CDA, CDC42EP5, CDCA7, CDK14, CDX1, CEACAM18, CHRD, CHST4, CIDEC, CIMAP1B, CIMAP1C, CIMAP2, CKAP4, CLIP2, COPZ2, CP, CPLX1, CREB3L2, CRIPTO, CSPG4, CST2, CXCL1, CXCL17, CYB5R2, CYSRT1, DAPK2, DDX60L, DENND3, DEPP1, DHRS9, DIPK1A, DKK1, DLL4, DOCK11, DOCK4, DUOXA1, EEIG2, ENTPD5, ERLN, EVA1C, F2, F3, FILIP1L, FOXA3, FOXD2, G0S2, GABARAPL1, GALNT5, GBP2, GBP3, GCNT2, GDPD3, GIPR, GLI1, GPRIN2, GRAMD1A, GSTA2, GSTA4, GUCA2B, HBEGF, HHLA2, HLA-B, HLA-C, HPGD, HSD17B2, HSH2D, HSPA6, HYAL1, IFI16, IFI6, IFIH1, IFIT1, IFIT5, IHH, IKZF3, IL1RN, IL7R, INSC, IRF7, IRX5, ISG15, ITGA1, KCNH2, KLF4, KPNA7, KRT16, LGALS3, LGALS7, LGR4, LGR6, LTBP1, LUM, LURAP1L, LY6D, LY6G6C, MAOB, MCAM, MEX3A, MEX3B, MFAP3L, MFNG, MGAM2, MGAT3, MRAP2, MSLN, MT1X, MX1, NDRG1, NEK10, NFIX, NMU, NUPR1, OAS1, OPTN, P3H2, P3H3, PAK1, PARD3B, PARP12, PARP9, PCDHGC3, PELI2, PHF11, PHLDA1, PKP1, PLA2G4F, PLLP, PLSCR4, PLXND1, POU2AF1, POU2AF2, PPM1K, PRODH, PSMB8, RAB3B, RAB40B, RAB6B, RARRES1, RASL11A, RASSF4, RBPMS2, RGS16, RHOBTB1, RHOD, RIGI, SACK1A, SACK1F, SAMD5, SATB1, SCIN, SDCBP2, SEC24D, SEMA4C, SEMA6B, SERPINA4, SERPINB4, SH2D1B, SIPA1L2, SLC22A2, SLC26A11, SLC7A8, SLCO1B3, SOCS3, SP110, SPINK1, SSPN, STARD10, STAT4, STX2, STXBP5L, SYT17, TACC1, TEAD2, TEK, TFF1, TFF3, THNSL2, TMC5, TMEM61, TMSB4X, TOX2, TPPP, TPPP3, TRABD2A, TRANK1, TRPV3, TSHZ1, TSPAN3, TSPAN33, TSPAN5, TTC34, TTC9, TYMP, UBA7, UBXN10, VNN2, VRTN, VSIG1, VSIR, VWA2, WIPF3, WNT11, YPEL2, ZBED3, ZC4H2, ZDHHC1, ZDHHC11B, ZNF253, ZNF91, ZPLD1, ZSCAN30
Column: 41598_2022_27261_MOESM9_ESM.xlsx-Galaxy53-_Join_on_data_5_and_da-Unnamed_1
Caption: cells, respectively, also seemed to be under control of β-CATENIN (Fig. 7d,e; Supplementary Tables **S12**)  Supplementary Table S12

Genes (274): ABCD1, ABLIM3, ACE, ACHE, ACP3, ACSL5, ADAM19, ADRB2, AKR1B10, ALCAM, ALDH1A3, ALS2CL, ANKRD10, ARFGEF3, ARHGAP24, ARHGAP42, ARHGDIB, ARL14, ARL4A, ARL4C, ATP9A, AXL, B3GNT3, BARX2, BCL11A, BCO2, C11orf86, C1QTNF6, CA8, CASP4, CATSPER1, CAVIN3, CCDC9B, CCK, CD22, CD33, CD59, CDH1, CDKN2C, CEMIP2, CHSY3, CLCN1, CLDND1, CMPK2, CNTN1, COBLL1, COL13A1, COL4A3, COL4A6, CORO2B, CPA4, CPEB2, CPOX, CREB5, CYB5B, CYP24A1, DAPP1, DDIT4, DENND2A, DHRS3, DLGAP1, DMPK, DNAH5, DNAJC12, DPP4, DPYD, DRD1, DUSP5, DUSP6, DYNC1I1, DYSF, EFNA5, EFR3B, EGR1, EGR3, EGR4, EHF, ELF3, EMP1, ENTREP1, ERAP1, ETS1, ETV1, ETV6, FA2H, FAM111A, FAM117B, FGF18, FRMD4B, FRMD5, FSTL4, FUT3, FXYD5, GAB1, GALNT9, GASK1B, GFY, GLIS3, GNAI1, GPR15, GPRC5A, H1-0, H2AC11, HDAC9, HERC4, HMGN5, HPGD, IFIT3, IL15, IL1RAPL1, IL1RN, IL20RA, IL31RA, INPP4B, INPP5D, IRAG1, IRS2, ITGA1, ITGA3, ITGA6, JAZF1, KCND3, KCNH3, KIAA1549L, KITLG, KLK6, KLK7, KLRG2, KRT13, KRT15, KRT23, KRT7, KRT80, KRT86, KSR2, LAMA3, LAMB3, LAMC2, LAMP3, LCN2, LHFPL6, LIF, LONRF2, LOXL4, LYL1, MAML2, MAOB, MAP3K14, MAST4, MB21D2, MDGA1, MECOM, MEIOSIN, MELTF, MGLL, MID1, MMP17, MMP20, MOSPD1, MPRIP, MSX2, MTUS1, MYH15, MYO1E, MYPN, NAB2, NECTIN3, NKAIN1, NOSTRIN, NR2F1, NRP2, NT5E, NTN4, NWD1, NXPE3, OTUB2, P2RX7, PARP12, PCDH1, PDE4B, PHLPP1, PLAU, PLSCR4, PLXNA2, POU5F1B, PPP3CA, PRICKLE1, PRKG1, PROM2, PRSS23, PTK6, PTP4A1, PTPRR, PXDC1, PYGO1, RAB26, RASGRP3, RBP1, RBPMS, REPS2, RNF128, RNF141, RNF152, RNF43, ROPN1B, RTN1, SACK1A, SCEL, SCG2, SDCBP2, SECTM1, SEMA3A, SEMA3D, SEMA7A, SERPINB1, SGCE, SH3KBP1, SH3RF2, SLC1A3, SLC46A3, SLC7A2, SLC9A9, SLPI, SMAD6, SMARCA2, SMIM29, SMPD1, SNAI2, SNTB1, SOCS1, SOX9, SPNS3, SPTBN2, SSBP2, ST8SIA6, STARD13, STAT4, STING1, SULF2, SUSD2, SYT1, SYTL5, TBC1D19, TBX4, TCF7L2, TFPI, TGIF1, THBS1, THSD4, TIMP2, TINAGL1, TINCR, TMEM139, TMEM40, TMEM61, TMPRSS11E, TNS4, TRHDE, TRIB1, TRPM8, TSPAN1, TTC9, UBE2E3, UPP1, WNT16, WNT3, WNT7B, XDH, ZBED2, ZCCHC12, ZDHHC2, ZNF385B, ZNF608, ZNF804A
Column: 41598_2022_27261_MOESM10_ESM.xlsx-HCT116_overlap_TCF7L2_CTNNB1_lo-Unnamed_1
Caption: respectively, also seemed to be under control of β-CATENIN (Fig. 7d,e; Supplementary Tables S12, **S13**)  Supplementary Table S13

Genes (756): AADAC, ABCA10, ABCA3, ABCA5, ABCA6, ABO, ABTB1, ACADS, ACBD7, ACP3, ADAM19, ADAMTS6, ADCY4, ADCY5, ADGRB1, ADGRF4, ADGRL1, ADORA1, ADRA2B, ADSS1, ADTRP, AGR2, AIF1L, AKR1C1, AKR1C2, AKR1C4, AKR7A3, ALCAM, ALDH1A1, AMBP, AMN, ANG, ANGPT4, ANKH, ANKRD40CL, ANKRD45, ANPEP, ANXA10, AOAH, APCDD1L, APOBEC3F, APOBEC3G, APOD, APOL1, APOL2, APOL3, APOL4, AQP2, AQP3, ARC, ARFGAP3, ARID3A, ARL14, ARL4C, ARMCX3, ARMCX4, ARRDC4, ARSA, ARSI, ASCL2, ASIC1, ASIC3, ASMTL, ASPHD2, ASTL, ATOSB, ATP10D, ATP2A3, ATP2B4, ATP6V1B1, ATP8A1, ATP9A, AXDND1, AXIN2, AXL, B3GNT6, B4GALT4, BACE2, BATF, BBOF1, BBS12, BCAS1, BCL2L10, BCO1, BHLHE40, BIRC7, BLNK, BLVRB, BMP4, BNIP5, BORCS6, BTG1, C11orf86, C1orf115, C4BPA, C4BPB, CA12, CALCOCO2, CAMK1D, CAPN5, CAPN9, CATSPERG, CAV1, CAV2, CC2D2A, CCDC68, CCDC88A, CCL20, CCL22, CCPG1, CD37, CD55, CD82, CD83, CDA, CDC42EP5, CDCA7, CDH13, CDH17, CDH23, CDH24, CDHR4, CDHR5, CDK14, CDKN1A, CDX1, CEACAM18, CEACAM19, CEACAM5, CEACAM6, CEACAM7, CEBPA, CES1, CFAP100, CFAP20DC, CHRD, CHST4, CIDEC, CIMAP1B, CIMAP1C, CIMAP2, CIMAP3, CITED1, CITED2, CITED4, CKAP4, CLCN1, CLDN1, CLDND2, CLIC3, CLIC5, CLIP2, CMBL, COL16A1, COL5A2, COPZ2, CP, CPLX1, CPVL, CREB3L1, CREB3L2, CRIP1, CRIPTO, CSAG1, CSF1, CSPG4, CST1, CST2, CST3, CST4, CTNNB1, CTSL, CXCL1, CXCL17, CXCL3, CXCL8, CYB5R2, CYBRD1, CYP26B1, CYP2C18, CYP2C9, CYSRT1, CYSTM1, CYTH1, DAPK1, DAPK2, DCHS1, DDX60L, DENND2C, DENND3, DEPP1, DEPTOR, DGKA, DHRS9, DHX58, DIP2C, DIPK1A, DISP2, DKK1, DLL4, DMKN, DNAJB9, DOCK11, DOCK4, DPEP1, DPYSL2, DQX1, DRC10, DRC8, DUOXA1, DUSP10, DUSP5, EAF2, EEIG2, EFNA1, EGF, ENPP1, ENTPD5, ENTPD8, EPAS1, EPHB2, ERLN, ERN2, ERP27, ESPN, EVA1B, EVA1C, EVL, EXOC3L4, F2, F3, FA2H, FAM114A1, FAM169A, FAM174B, FAM177B, FAM216A, FAM3D, FAM47E, FBXO32, FCGBP, FCHO1, FES, FILIP1L, FLNA, FLVCR2, FMO5, FNBP1, FOLR1, FOXA3, FOXD2, FRAT1, FREM2, FRK, FRMD5, FSIP1, FUT1, FXYD3, G0S2, GABARAPL1, GAGE1, GAGE13, GAGE2A, GALNT1, GALNT5, GAREM2, GAS7, GATA5, GBP2, GBP3, GCGR, GCNT2, GDPD3, GEM, GIPR, GJB4, GLI1, GLIPR1, GLRX, GLUL, GPAT2, GPR37, GPRIN2, GPT, GPX3, GRAMD1A, GRB7, GRIN1, GSDMB, GSN, GSTA2, GSTA3, GSTA4, GUCA2A, GUCA2B, H1-2, H2BC4, HACD1, HBEGF, HDAC4, HERPUD1, HES7, HHIPL2, HHLA2, HID1, HLA-B, HLA-C, HLA-F, HLA-G, HNMT, HOPX, HOXD13, HPGD, HSD17B2, HSD17B8, HSH2D, HSPA6, HSPB8, HTR1D, HYAL1, IFI16, IFI35, IFI6, IFIH1, IFIT1, IFIT5, IGFL4, IGSF8, IHH, IKZF3, IL17RE, IL18, IL1R2, IL1RAP, IL1RN, IL22RA1, IL2RG, IL34, IL7R, INO80C, INSC, INSL4, INSR, IRF5, IRF7, IRX5, ISG15, ISG20, ITGA1, ITGAM, JHY, JUNB, KCNH2, KCNK1, KCNK6, KCP, KDELR3, KIAA0040, KIAA0513, KIF7, KLF4, KLF9, KLHL22, KLHL35, KLK1, KLRC2, KPNA7, KRT15, KRT16, KRT17, KRT19, KRT20, KRT7, LAMC2, LDLRAP1, LGALS3, LGALS4, LGALS7, LGALS7B, LGR4, LGR5, LGR6, LIPH, LPAR5, LPAR6, LPIN1, LRIG1, LRP1, LRP12, LRRC31, LRRC66, LRRN1, LRTM3, LTBP1, LUM, LURAP1L, LY6D, LY6G6C, LY75, MAGEA12, MAOA, MAOB, MAP1A, MAP1LC3A, MAP3K1, MAP3K20, MAPK11, MCAM, MCRIP1, MDFI, MEIS3, METRNL, MEX3A, MEX3B, MFAP3L, MFGE8, MFNG, MGAM2, MGAT3, MIMS2, MITF, MMP13, MMP15, MMP28, MOGAT2, MRAP2, MSLN, MT1X, MUC5AC, MVP, MX1, MYH15, MYO1A, MYO1B, MYO3B, MYT1, NDRG1, NECTIN4, NEK10, NEURL1B, NFIX, NFKBIZ, NHERF4, NIBAN1, NKPD1, NLRC5, NLRP11, NMU, NPAS1, NPC2, NPFFR1, NPY1R, NR2F1, NT5DC4, NTN4, NUCB2, NUPR1, NWD1, NWD2, OAS1, OASL, OCEL1, OCIAD2, OPTN, ORAI3, OSR1, OVGP1, OXTR, P2RX4, P2RY1, P2RY2, P3H2, P3H3, PAK1, PARD3B, PARP12, PARP9, PBXIP1, PCDHGC3, PEAR1, PELI2, PERP, PGAP1, PGM3, PHEX, PHF11, PHGR1, PHLDA1, PHLDB2, PHYHIP, PI16, PI3, PINK1, PIWIL4, PKIB, PKP1, PLA2G10, PLA2G4F, PLAU, PLAUR, PLEKHF1, PLLP, PLSCR4, PLXND1, PNMA1, POLD4, POU2AF1, POU2AF2, PPM1K, PPM1N, PRKACB, PROC, PRODH, PRR15L, PRSS1, PRSS16, PRSS22, PRSS23, PRXL2A, PSMB8, PSTPIP2, PTGR1, PTGS1, PYCARD, RAB27B, RAB37, RAB3B, RAB40B, RAB6B, RAC2, RAET1L, RAPGEFL1, RARRES1, RASGEF1B, RASGRF2, RASGRP3, RASL11A, RASSF4, RASSF6, RBM44, RBPMS2, RETREG1, RGCC, RGS16, RHOBTB1, RHOC, RHOD, RHOQ, RIGI, RILP, RIPK3, RNASE1, RNASEL, RNF103, ROR1, RORC, RRAS, RTN2, RTN4R, RWDD2A, S100A10, S100A14, S100A3, S100P, SACK1A, SACK1E, SACK1F, SALL4, SAMD5, SATB1, SCIN, SDCBP2, SDSL, SEC24D, SECTM1, SELENOM, SEMA3B, SEMA3E, SEMA4C, SEMA4G, SEMA6B, SEMA7A, SEPTIN3, SERPINA4, SERPINB4, SERPINB7, SFN, SGPP1, SH2D1B, SH3PXD2A, SHANK3, SHF, SHFL, SHISA4, SIDT1, SIGLEC12, SIPA1L2, SLC16A12, SLC16A6, SLC16A9, SLC22A2, SLC22A23, SLC23A3, SLC25A45, SLC26A11, SLC26A7, SLC28A3, SLC2A10, SLC35A1, SLC38A5, SLC45A4, SLC46A3, SLC4A11, SLC51B, SLC66A3, SLC67A1, SLC6A12, SLC6A14, SLC7A5, SLC7A8, SLC9C2, SLCO1B3, SMIM14, SMIM3, SMIM5, SMKR1, SMPDL3A, SNX9, SOCS3, SOSTDC1, SP100, SP110, SPDEF, SPHK1, SPINK1, SPINK13, SPIRE1, SPRR1A, SPRR1B, SPSB2, SPTBN5, SPTSSB, SSPN, SSX1, ST6GALNAC1, STARD10, STAT4, STOM, STRA6, STX2, STXBP5L, STYK1, SULT1A1, SULT1A2, SV2A, SYNGR3, SYNPO, SYT17, SYT5, SYTL2, TACC1, TCF7, TCP11L2, TDRD5, TEAD2, TEK, TFF1, TFF3, TGFBI, TGFBR3, THNSL2, THRB, TIMP2, TLCD1, TLE2, TM4SF5, TMC5, TMEM102, TMEM134, TMEM191B, TMEM204, TMEM37, TMEM54, TMEM61, TMEM86A, TMEM92, TMPRSS13, TMSB4X, TNFSF10, TNS4, TOX2, TP53I11, TP53INP1, TP53INP2, TP73, TPPP, TPPP3, TRABD2A, TRANK1, TRAPPC6A, TRIB2, TRIM72, TRIP6, TRPV3, TSHZ1, TSPAN1, TSPAN3, TSPAN33, TSPAN5, TSPO2, TSPOAP1, TST, TTC34, TTC39A, TTC9, TTLL7, TUBAL3, TXNIP, TYMP, UBA7, UBXN10, UGT2B15, ULK1, USP18, USP2, VILL, VNN1, VNN2, VRTN, VSIG1, VSIR, VWA2, WIPF3, WIPI1, WNT11, XAGE1B, YBX2, YPEL2, YPEL3, YPEL5, ZBED3, ZC2HC1A, ZC4H2, ZDHHC1, ZDHHC11, ZDHHC11B, ZNF253, ZNF480, ZNF503, ZNF630, ZNF675, ZNF713, ZNF91, ZNRF3, ZPLD1, ZSCAN30
Column: 41598_2022_27261_MOESM2_ESM.xlsx-Galaxy2-_HT29_CTNNB1_DEG__0_05-Supplementary_Table_S5_Genes_differentially_expressed_in_HT29_WT_and_CTNNB1-_-_cell_clones
Caption: DEGs in HCT116 cells, and 3,581 DEGs in SW480 cells (Fig. 6b,c; Supplementary Tables **S5**)  Supplementary Table S5

Genes (761): AADAC, ABCA10, ABCA3, ABCA5, ABCA6, ABO, ABTB1, ACADS, ACBD7, ACP3, ACTL10, ADAM19, ADAMTS6, ADCY4, ADCY5, ADGRB1, ADGRF4, ADGRL1, ADORA1, ADRA2B, ADSS1, ADTRP, AGR2, AIF1L, AKR1C1, AKR1C2, AKR1C4, AKR7A3, ALCAM, ALDH1A1, AMBP, AMN, ANG, ANGPT4, ANKH, ANKRD40CL, ANKRD45, ANPEP, ANXA10, ANXA8, AOAH, APCDD1L, APOBEC3F, APOBEC3G, APOD, APOL1, APOL2, APOL3, APOL4, AQP2, AQP3, ARC, ARFGAP3, ARHGAP42, ARID3A, ARL14, ARL4C, ARMCX3, ARMCX4, ARRDC4, ARSA, ARSI, ASCL2, ASIC1, ASIC3, ASMTL, ASPHD2, ASTL, ATOSB, ATP10D, ATP2A3, ATP2B4, ATP6V1B1, ATP8A1, ATP9A, AXDND1, AXIN2, AXL, B3GNT6, B4GALT4, BACE2, BATF, BBOF1, BBS12, BCAS1, BCL2L10, BCO1, BHLHE40, BIRC7, BLNK, BLVRB, BMP4, BNIP5, BORCS6, BTG1, C11orf86, C1orf115, C4BPA, C4BPB, CA12, CALCOCO2, CAMK1D, CAPN5, CAPN9, CATSPERG, CAV1, CAV2, CC2D2A, CCDC68, CCDC88A, CCL20, CCL22, CCPG1, CD37, CD55, CD82, CD83, CDA, CDC42EP5, CDCA7, CDH13, CDH17, CDH23, CDH24, CDHR4, CDHR5, CDK14, CDKN1A, CDX1, CEACAM18, CEACAM19, CEACAM5, CEACAM6, CEACAM7, CEBPA, CES1, CFAP100, CFAP20DC, CHRD, CHST4, CIDEC, CIMAP1B, CIMAP1C, CIMAP2, CIMAP3, CITED1, CITED2, CITED4, CKAP4, CLCN1, CLDN1, CLDND2, CLIC3, CLIC5, CLIP2, CMBL, COL16A1, COL5A2, COPZ2, CP, CPLX1, CPVL, CREB3L1, CREB3L2, CRIP1, CRIPTO, CSAG1, CSF1, CSPG4, CST1, CST2, CST3, CST4, CTNNB1, CTSL, CXCL1, CXCL17, CXCL3, CXCL8, CYB5R2, CYBRD1, CYP26B1, CYP2B6, CYP2C18, CYP2C9, CYSRT1, CYSTM1, CYTH1, DAPK1, DAPK2, DCHS1, DDX60L, DENND2C, DENND3, DEPP1, DEPTOR, DGKA, DHRS9, DHX58, DIP2C, DIPK1A, DISP2, DKK1, DLL4, DMKN, DNAJB9, DOCK11, DOCK4, DPEP1, DPYSL2, DQX1, DRC10, DRC8, DUOXA1, DUSP10, DUSP5, EAF2, EEIG2, EFNA1, EGF, ENPP1, ENTPD5, ENTPD8, EPAS1, EPHB2, ERLN, ERN2, ERP27, ESPN, EVA1B, EVA1C, EVL, EXOC3L4, F2, F3, FA2H, FAM114A1, FAM169A, FAM174B, FAM177B, FAM216A, FAM3D, FAM47E, FBXO32, FCGBP, FCHO1, FES, FILIP1L, FLNA, FLVCR2, FMO5, FNBP1, FOLR1, FOXA3, FOXD2, FRAT1, FREM2, FRK, FRMD5, FSIP1, FUT1, FXYD3, G0S2, GABARAPL1, GAGE1, GAGE13, GAGE2A, GALNT1, GALNT5, GAREM2, GAS7, GATA5, GBP2, GBP3, GCGR, GCNT2, GDPD3, GEM, GIPR, GJB4, GLI1, GLIPR1, GLRX, GLUL, GPAT2, GPR37, GPRIN2, GPT, GPX3, GRAMD1A, GRB7, GRIN1, GSDMB, GSN, GSTA2, GSTA3, GSTA4, GUCA2A, GUCA2B, H1-2, HACD1, HBEGF, HDAC4, HERPUD1, HES7, HHIPL2, HHLA2, HID1, HLA-B, HLA-C, HLA-F, HLA-G, HNMT, HOPX, HOXD13, HPGD, HSD17B2, HSD17B8, HSH2D, HSPA6, HSPB8, HTR1D, HYAL1, IFI16, IFI35, IFI6, IFIH1, IFIT1, IFIT5, IGFL4, IGSF8, IGSF9B, IHH, IKZF3, IL17RE, IL18, IL1R2, IL1RAP, IL1RN, IL22RA1, IL2RG, IL34, IL7R, INO80C, INSC, INSL4, INSR, IRF5, IRF7, IRX5, ISG15, ISG20, ITGA1, ITGAM, JHY, JUNB, KCNH2, KCNK1, KCNK6, KCP, KDELR3, KIAA0040, KIAA0513, KIF7, KLF4, KLF9, KLHL22, KLHL35, KLK1, KLRC2, KPNA7, KRT15, KRT16, KRT17, KRT19, KRT20, KRT7, LAMC2, LDLRAP1, LGALS3, LGALS4, LGALS7, LGALS7B, LGR4, LGR5, LGR6, LIPH, LPAR5, LPAR6, LPIN1, LRIG1, LRP1, LRP12, LRRC31, LRRC66, LRRN1, LRTM3, LTBP1, LUM, LURAP1L, LY6D, LY6G6C, LY75, MAGEA12, MAOA, MAOB, MAP1A, MAP1LC3A, MAP3K1, MAPK11, MCAM, MCRIP1, MDFI, MEIS3, METRNL, MEX3A, MEX3B, MFAP3L, MFGE8, MFNG, MGAM2, MGAT3, MIMS2, MITF, MMP13, MMP15, MMP28, MOGAT2, MRAP2, MSLN, MT1X, MUC5AC, MVP, MX1, MYH15, MYO1A, MYO1B, MYO3B, MYT1, NDRG1, NECTIN4, NEK10, NEURL1B, NFIX, NFKBIZ, NHERF4, NIBAN1, NKPD1, NLRC5, NLRP11, NMU, NPAS1, NPC2, NPFFR1, NPY1R, NR2F1, NT5DC4, NTN4, NUCB2, NUPR1, NWD1, NWD2, OAS1, OASL, OCEL1, OCIAD2, OPTN, ORAI3, OSR1, OVGP1, OXTR, P2RX4, P2RY1, P2RY2, P3H2, P3H3, PAK1, PAK6, PARD3B, PARP12, PARP9, PBXIP1, PCDHGC3, PEAR1, PELI2, PERP, PGAP1, PGM3, PHEX, PHF11, PHGR1, PHLDA1, PHLDB2, PHYHIP, PI16, PI3, PINK1, PIWIL4, PKIB, PKP1, PLA2G10, PLA2G4F, PLAU, PLAUR, PLEKHF1, PLLP, PLSCR4, PLXND1, PNMA1, POLD4, POU2AF1, POU2AF2, PPM1K, PPM1N, PRKACB, PROC, PRODH, PRR15L, PRSS1, PRSS16, PRSS22, PRSS23, PRXL2A, PSMB8, PSTPIP2, PTGR1, PTGS1, PYCARD, RAB27B, RAB37, RAB3B, RAB40B, RAB6B, RAC2, RAET1L, RAPGEFL1, RARRES1, RASGEF1B, RASGRF2, RASGRP3, RASL11A, RASSF4, RASSF6, RBM44, RBPMS2, RETREG1, RGCC, RGS16, RHOBTB1, RHOC, RHOD, RHOQ, RIGI, RILP, RIPK3, RNASE1, RNASEL, RNF103, ROR1, RORC, RRAS, RTN2, RTN4R, RWDD2A, S100A10, S100A14, S100A3, S100P, SACK1A, SACK1E, SACK1F, SALL4, SAMD5, SATB1, SCIN, SDCBP2, SDSL, SEC24D, SECTM1, SELENOM, SEMA3B, SEMA3E, SEMA4C, SEMA4G, SEMA6B, SEMA7A, SEPTIN3, SERPINA4, SERPINB4, SERPINB7, SFN, SGPP1, SH2D1B, SH3PXD2A, SHANK3, SHF, SHFL, SHISA4, SIDT1, SIGLEC12, SIPA1L2, SLC16A12, SLC16A6, SLC16A9, SLC22A2, SLC22A23, SLC23A3, SLC25A45, SLC26A11, SLC26A7, SLC28A3, SLC2A10, SLC35A1, SLC38A5, SLC45A4, SLC46A3, SLC4A11, SLC51B, SLC66A3, SLC67A1, SLC6A12, SLC6A14, SLC7A5, SLC7A8, SLC9C2, SLCO1B3, SMIM14, SMIM3, SMIM5, SMKR1, SMPDL3A, SNX9, SOCS3, SOSTDC1, SP100, SP110, SPATA32, SPDEF, SPHK1, SPINK1, SPINK13, SPIRE1, SPRR1A, SPRR1B, SPSB2, SPTBN5, SPTSSB, SSPN, SSX1, ST6GALNAC1, STARD10, STAT4, STOM, STRA6, STX2, STXBP5L, STYK1, SULT1A1, SULT1A2, SV2A, SYNGR3, SYNPO, SYT17, SYT5, SYTL2, TACC1, TCF7, TCP11L2, TDRD5, TEAD2, TEK, TFF1, TFF3, TGFBI, TGFBR3, THNSL2, THRB, TIMP2, TLCD1, TLE2, TM4SF5, TMC5, TMEM102, TMEM134, TMEM191B, TMEM204, TMEM37, TMEM54, TMEM61, TMEM86A, TMEM92, TMPRSS13, TMSB4X, TNFSF10, TNS4, TOX2, TP53I11, TP53INP1, TP53INP2, TP73, TPPP, TPPP3, TRABD2A, TRANK1, TRAPPC6A, TRIB2, TRIM72, TRIP6, TRPV3, TSHZ1, TSPAN1, TSPAN3, TSPAN33, TSPAN5, TSPO2, TSPOAP1, TST, TTC34, TTC39A, TTC9, TTLL7, TUBAL3, TXNIP, TYMP, UBA7, UBXN10, UGT2B15, ULK1, USP18, USP2, VILL, VNN1, VNN2, VRTN, VSIG1, VSIR, VWA2, WIPF3, WIPI1, WNT11, XAGE1B, YBX2, YPEL2, YPEL3, YPEL5, ZBED3, ZC2HC1A, ZC4H2, ZDHHC1, ZDHHC11, ZDHHC11B, ZNF253, ZNF480, ZNF503, ZNF630, ZNF675, ZNF713, ZNF91, ZNRF3, ZPLD1, ZSCAN30
Column: 41598_2022_27261_MOESM2_ESM.xlsx-Galaxy2-_HT29_CTNNB1_DEG__0_05-Unnamed_1
Caption: DEGs in HCT116 cells, and 3,581 DEGs in SW480 cells (Fig. 6b,c; Supplementary Tables **S5**)  Supplementary Table S5

Paper: PMC9822887
